Paper: PMC4480973
Source: Rummagene, which extracts columns of genes from supplementary tables. Genes are given as human symbols even where the study used another organism, and not in the table's order.

Column: pone.0131251.s002.docx-0-Gene
Caption: prioritized. The sequencing coverage and variants detected in these candidate genes are shown in **S1**  The sequencing coverage of the known candidate genes linked to Hereditary Spherocytosis and to hyperbilirubinemia.(DOCX)  Click here for additional data file
Genes (14): ANK1, SLCO1B1, ABCB4, EPB42, G6PD, SLC4A1, ABCC2, SLCO1B3, SPTB, SPTA1, ATP8B1, GSTA1, ABCB11, UGT1A1

Column: pone.0131251.s003.docx-0-Gene
Caption: sequencing coverage and variants detected in these candidate genes are shown in S1 and **S2**  Variants detected in HS and hyperbilirubinemia candidate genes.(DOCX)  Click here for additional data file
Genes (7): ANK1, ABCC2, SLCO1B1, UGT1A1, SPTA1, SLC4A1, ATP8B1
